Paper: PMC8419228
Gene lists read by software from the paper's tables and supplementary files (Rummagene). Names were converted to human gene symbols, whatever the organism studied; row order is not kept.

Column: Table_1.docx-1-Gene_symbol
Caption: Sequences were analyzed with a bioinformatic pipeline described in **Supplementary Table 1**  Click here for additional data file
Genes (11): NRCAM, CYP1A1, MAPK8IP1, SNAI1, IFNG, SHB, ZBTB32, IFI27, SIGLEC1, IFI44L, HAS1
